Paper: PMC7471054
Source: Rummagene, which extracts columns of genes from supplementary tables. Genes are given as human symbols even where the study used another organism, and not in the table's order.

Column: TCA-11-2473-s001.doc-0-GeneSymbol
Caption: that CEACAM6 is one of the most significantly upregulated members in A549/DDP cells (Table **S1**)  Table S1 Top 15 genes that were screened to be significantly upregulated in A549/DDP cells vs. A549 cells by RNA‐sequencing  Click here for additional data file
Genes (15): CEACAM6, COX6A1, CRIP1, CRIP2, CST4, CYSTM1, FGB, FTL, GLG1, GPX2, KRT19, LAMTOR4, RPS16, S100A11, SYPL1
